Paper: PMC9353148 (part 1 of 2)
Source: Rummagene, which extracts columns of genes from supplementary tables. Genes are given as human symbols even where the study used another organism, and not in the table's order.

Column: bloodBLD2022015601-suppl1.xlsx-Sheet1-Unnamed_6; 10.1182-2022015601_bloodbld2022015601-suppl1.xlsx-Sheet1-Unnamed_6
Caption: Click here for additional data file
Genes (25): CD274 FAS ING1 FXYD2 NT5E TP53 EYA3 MALT1 REL IL7R TP63 HLA-A SETD2 CDKN2A RHOA RBL2 CDK6 IL6R TNFRSF14 B2M RELN TNFAIP3 BCL11B GNAI3 SPEN

Column: bloodBLD2022015601-suppl1.xlsx-Sheet1-Unnamed_9; 10.1182-2022015601_bloodbld2022015601-suppl1.xlsx-Sheet1-Unnamed_9
Caption: Click here for additional data file
Genes (17): CDC25A SYNCRIP BIN1 CLCNKA CALCR NEDD4L ARG1 FYB1 BMPR1A USP34 CUX1 MTAP SFN DLGAP2 CHEK1 ADORA3 TAGLN

Column: bloodBLD2022015601-suppl1.xlsx-Sheet1-Unnamed_10; 10.1182-2022015601_bloodbld2022015601-suppl1.xlsx-Sheet1-Unnamed_10
Caption: Click here for additional data file
Genes (20): ETS1 GLUD1 ACADVL ALX3 ARHGEF10 ORC5 MAP4 ADCY7 PCSK7 CEP162 RND3 KRIT1 RAX CCN2 GPR3 CLCNKB PEX13 GDNF ADORA2B ATP4B

Column: bloodBLD2022015601-suppl1.xlsx-Sheet1-Unnamed_11; 10.1182-2022015601_bloodbld2022015601-suppl1.xlsx-Sheet1-Unnamed_11
Caption: Click here for additional data file
Genes (22): CYP51A1 CACNB4 IFIT2 AMFR KBTBD11 FANCL CDK11B ATP7B PPP1R8 FLI1 ZNF532 ALOX12 DMRTA1 CEP164 ALDH3A1 LIFR EPB41L2 POLR2J AMPD1 COL4A1 EPHA2 MYL3

Column: bloodBLD2022015601-suppl1.xlsx-Sheet1-Unnamed_12; 10.1182-2022015601_bloodbld2022015601-suppl1.xlsx-Sheet1-Unnamed_12
Caption: Click here for additional data file
Genes (26): BBS2 SIK3 MFAP2 CCNT2 COL4A2 CYB5R4 TUSC1 PAPOLG PTAFR FBXO25 ALOX12B GNG11 NPR3 STT3A RCBTB2 SEC11C IFIT1 CDK11B APOD DFFB PLIN2 ALDH3A2 AMPD2 PTH1R PSMC2 EYA4

Column: bloodBLD2022015601-suppl1.xlsx-Sheet1-Unnamed_13; 10.1182-2022015601_bloodbld2022015601-suppl1.xlsx-Sheet1-Unnamed_13
Caption: Click here for additional data file
Genes (25): BDH1 PRLR DVL1 GNGT1 ABCF1 RHOC SRPK2 RPA2 COX10 DARS1 CSMD1 SNX14 ALPK2 EFNB2 KCNJ1 DFFB HIVEP2 SANBR IFIT3 DMRT1 CPB2 PLOD1 CBLN1 BACE1 SMARCC1

Column: bloodBLD2022015601-suppl1.xlsx-Sheet1-Unnamed_14; 10.1182-2022015601_bloodbld2022015601-suppl1.xlsx-Sheet1-Unnamed_14
Caption: Click here for additional data file
Genes (25): FOXD4 DDI2 PMPCB CPN2 IFNGR1 ATP5PB ALOX15B ESD TDRP RAD1 SLC9A1 DVL1 ERCC3 CSPG5 MEGF6 CDH5 AGA ERCC5 SIDT2 LIPA AGER KCNJ5 PEX1 DRG2 MRAP2

Column: bloodBLD2022015601-suppl1.xlsx-Sheet1-Unnamed_15; 10.1182-2022015601_bloodbld2022015601-suppl1.xlsx-Sheet1-Unnamed_15
Caption: Click here for additional data file
Genes (26): MLANA NFRKB PUS10 SNCG AIF1 SKP2 DHX30 MEGF6 RIPPLY2 F7 SLC25A4 MLNR GABRD DLG1 CDK14 CAPZA1 LAMA2 FXYD6 SDHB GPR17 ERICH1 RASA4 ARID1A FOXO3B ASGR1 CDH8

Column: bloodBLD2022015601-suppl1.xlsx-Sheet1-Unnamed_16; 10.1182-2022015601_bloodbld2022015601-suppl1.xlsx-Sheet1-Unnamed_16
Caption: Click here for additional data file
Genes (24): SLC1A3 TNFRSF1B FLII GLDC GNB1 LIPF SCAP GTF2F2 GABRD MTERF1 ASGR2 CASQ2 LRRC17 CDH11 FGF12 F10 NR0B2 MAP3K5 DCT ZNF596 ATP6V1G2 DSCAML1 NRGN GPR39

Column: bloodBLD2022015601-suppl1.xlsx-Sheet1-Unnamed_17; 10.1182-2022015601_bloodbld2022015601-suppl1.xlsx-Sheet1-Unnamed_17
Caption: Click here for additional data file
Genes (24): SH2B2 GNB1 CASP3 BAK1 GPC5 CES1 TMPRSS13 FGF14 HNMT CH25H OPCML TFPI2 TARS1 MYB GP5 ZBTB48 CD53 ATP1B2 INSL4 FCN3 DEMA1 ZBTB17 KCNJ12 NBEAL2

Column: bloodBLD2022015601-suppl1.xlsx-Sheet1-Unnamed_18; 10.1182-2022015601_bloodbld2022015601-suppl1.xlsx-Sheet1-Unnamed_18
Caption: Click here for additional data file
Genes (25): ZBTB48 OSMR PAPSS2 CHI3L2 HES1 LLGL1 KIF5C ST3GAL4 RNF214 GPC6 OR4F21 DNAJC2 GAS6 CD68 PRDM2 PEX10 FZD1 CETP MLLT3 LRBA NMBR KLHL18 CFB MAP3K6 HTR2A

Column: bloodBLD2022015601-suppl1.xlsx-Sheet1-Unnamed_19; 10.1182-2022015601_bloodbld2022015601-suppl1.xlsx-Sheet1-Unnamed_19
Caption: Click here for additional data file
Genes (23): ENPP1 CSF1 KPNA3 PTPN23 THEMIS2 BTN1A1 ACTC1 PRKCZ LAMP1 AKAP9 NUP155 IL1RAP LCT PUS7 SOX21 MINPP1 DHRS3 NFIB SRPRA CHD3 PEX10 CNGB1 CLGN

Column: bloodBLD2022015601-suppl1.xlsx-Sheet1-Unnamed_20; 10.1182-2022015601_bloodbld2022015601-suppl1.xlsx-Sheet1-Unnamed_20
Caption: Click here for additional data file
Genes (24): C2 MFAP4 CHRNB1 LCP1 SUB1 ADIRF CLCN3 ANKIB1 CSNK2A2 PTPRD ALKBH4 LPP APBA2 CROCC ST14 TGDS LIG4 RPL22 ENPP3 WASF2 PRKCZ MCM6 CELSR2 FXYD6-FXYD2

Column: bloodBLD2022015601-suppl1.xlsx-Sheet1-Unnamed_21; 10.1182-2022015601_bloodbld2022015601-suppl1.xlsx-Sheet1-Unnamed_21
Caption: Click here for additional data file
Genes (22): CYLD RFX3 CLDN7 PCCA GNAT2 C4A PMP22 KMT2E NEK3 SCNN1D PEX7 BARX2 RPL22 NUDC MELTF CPE PRSS50 SAMD9 LDB3 PDZD2 MGAT5 MFN2

Column: bloodBLD2022015601-suppl1.xlsx-Sheet1-Unnamed_22; 10.1182-2022015601_bloodbld2022015601-suppl1.xlsx-Sheet1-Unnamed_22
Caption: Click here for additional data file
Genes (24): BUB1B SCNN1D MUC4 ZNF589 GNAO1 CTSO MYO7B RINT1 MAPK7 GRK1 GSTM1 DLG4 RPS12 PCDH8 AMACR DNAJC8 SKI GPR180 C4B VPS50 PDPN IFIT5 EI24 RLN1

Column: bloodBLD2022015601-suppl1.xlsx-Sheet1-Unnamed_23; 10.1182-2022015601_bloodbld2022015601-suppl1.xlsx-Sheet1-Unnamed_23
Caption: Click here for additional data file
Genes (22): GATAD1 SKI DDR1 NEB DCTD OPA1 GSTM2 GOT2 NIPBL CAPN3 SHLD2 RLN2 TP73 SGK1 SLC10A2 WDTC1 TPT1 PRKRIP1 MAP2K3 DVL2 ELP6 FEZ1

Column: bloodBLD2022015601-suppl1.xlsx-Sheet1-Unnamed_24; 10.1182-2022015601_bloodbld2022015601-suppl1.xlsx-Sheet1-Unnamed_24
Caption: Click here for additional data file
Genes (23): PAK2 TNFRSF4 CHRM5 TCF21 RNLS SOX1 SUCLA2 ADAR ORC4 PRPSAP2 ORAI2 RPS6 KIF9 TP73 CDSN EDNRA RBM48 RAI14 STX12 GSTM3 KIFC3 EFNB3 ARHGAP32

Column: bloodBLD2022015601-suppl1.xlsx-Sheet1-Unnamed_25; 10.1182-2022015601_bloodbld2022015601-suppl1.xlsx-Sheet1-Unnamed_25
Caption: Click here for additional data file
Genes (23): SHMT1 SLC45A2 EIF4A1 ELF2 CCDC12 CLIC1 MMP2 ADAMTS8 PCYT1A TSC22D1 GSTM4 STX7 CHRNA7 ALDH9A1 PADI2 TNFRSF4 STAMBPL1 SH3GL2 MMP23B TFDP1 AHDC1 ARMC10 POLR2D

Column: bloodBLD2022015601-suppl1.xlsx-Sheet1-Unnamed_26; 10.1182-2022015601_bloodbld2022015601-suppl1.xlsx-Sheet1-Unnamed_26
Caption: Click here for additional data file
Genes (23): IGSF9B SAMD9L SREBF1 COL11A2 CTRC APCS EIF5A MMP23B ITM2B SMPDL3B TPP2 ALS2CL ETFDH CKMT1B MMRN2 MMP15 SLC1A1 PROC VNN2 PPP1R2 GSTM5 RXFP3 LRWD1

Column: bloodBLD2022015601-suppl1.xlsx-Sheet1-Unnamed_27; 10.1182-2022015601_bloodbld2022015601-suppl1.xlsx-Sheet1-Unnamed_27
Caption: Click here for additional data file
Genes (24): TOP3A KCNA2 FAM185A SMARCA2 MT1A UTP14C KCNAB2 NCAPD3 F11 MMP23B ZIC2 ZFR TMIE DUT PLEKHM2 ATF6B TNFAIP6 RPL35A GPN2 APOA2 ATAD1 FGF11 HEPACAM2 VNN1

Column: bloodBLD2022015601-suppl1.xlsx-Sheet1-Unnamed_28; 10.1182-2022015601_bloodbld2022015601-suppl1.xlsx-Sheet1-Unnamed_28
Caption: Click here for additional data file
Genes (23): CSNK2B FASLG MT1B OPN4 UBB MTMR12 IRS2 SNAPC3 TNFRSF25 LPAR6 XKR8 KCNAB2 KAZN FAM133B GPS2 EPB42 KCNA3 FBXL13 VSIG2 TAAR5 CXCR4 TFRC ACSL1

Column: bloodBLD2022015601-suppl1.xlsx-Sheet1-Unnamed_29; 10.1182-2022015601_bloodbld2022015601-suppl1.xlsx-Sheet1-Unnamed_29
Caption: Click here for additional data file
Genes (23): PROZ MAP7 FAT1 FBN1 NAPEPLD TNFRSF25 LRRD1 ARNT ANKRD22 TYRP1 KYNU MT1E CYP21A2 ACAD8 RNF112 PIGV WDR70 GUCY2D DNAJC16 TRIM13 CLDN1 KCNA10 TNFRSF14

Column: bloodBLD2022015601-suppl1.xlsx-Sheet1-Unnamed_30; 10.1182-2022015601_bloodbld2022015601-suppl1.xlsx-Sheet1-Unnamed_30
Caption: Click here for additional data file
Genes (18): ARHGEF7 MT1F B3GAT1 TAAR2 VLDLR KCNC4 RUBCN BRIX1 ATXN7L1 FGA GABRA5 ASTN1 NMI TNFRSF18 COPS3 ATP13A2 GPATCH3 MYH10

Column: bloodBLD2022015601-suppl1.xlsx-Sheet1-Unnamed_31; 10.1182-2022015601_bloodbld2022015601-suppl1.xlsx-Sheet1-Unnamed_31
Caption: Click here for additional data file
Genes (20): LIPJ SERPINC1 TMEM11 GOLPH3 CDC16 KCND3 MT1G POLR2J2 FGB SESN2 DAXX HS6ST1 MPDZ DCPS TNK2 PER1 PER3 GABRB3 OLFM4 SZRD1

Column: bloodBLD2022015601-suppl1.xlsx-Sheet1-Unnamed_32; 10.1182-2022015601_bloodbld2022015601-suppl1.xlsx-Sheet1-Unnamed_32
Caption: Click here for additional data file
Genes (19): MOV10 ZBTB44 MED23 CER1 PIGL CLDN16 TMEM222 ZEB2 DXO ATP1A2 PFAS ITGBL1 MT1H FGG AGXT2 VAMP3 GABRG3 HSPB7 SUGT1

Column: bloodBLD2022015601-suppl1.xlsx-Sheet1-Unnamed_33; 10.1182-2022015601_bloodbld2022015601-suppl1.xlsx-Sheet1-Unnamed_33
Caption: Click here for additional data file
Genes (20): ISG15 TM9SF2 NGF AKAP7 PADI1 GABBR1 STAM2 PUM3 ZDHHC18 POLR2A NCBP2 NCOR1 CPLANE1 SLC26A5 FRG1 GANC THYN1 ATP1A4 LIPM CNMD

Column: bloodBLD2022015601-suppl1.xlsx-Sheet1-Unnamed_34; 10.1182-2022015601_bloodbld2022015601-suppl1.xlsx-Sheet1-Unnamed_34
Caption: Click here for additional data file
Genes (21): TUBGCP3 NHLH2 ATP1B1 MAP3K2 DDX25 RPL26 FNDC3A TBPL1 RCL1 GNL1 ULK2 GAB1 MT1M GATM SPEF2 ACAP2 LHFPL3 SYTL1 SLC16A12 PLCH2 CELA2B

Column: bloodBLD2022015601-suppl1.xlsx-Sheet1-Unnamed_35; 10.1182-2022015601_bloodbld2022015601-suppl1.xlsx-Sheet1-Unnamed_35
Caption: Click here for additional data file
Genes (19): GCHFR SHBG BCLAF1 FBXO42 UBXN7 CCDC144A SPDYE2 ZC3H13 NTM NXPH2 GPX5 ATP5IF1 DMRT2 BGLAP TNFSF13B CEP104 ADAMTS12 NRAS GK3

Column: bloodBLD2022015601-suppl1.xlsx-Sheet1-Unnamed_36; 10.1182-2022015601_bloodbld2022015601-suppl1.xlsx-Sheet1-Unnamed_36
Caption: Click here for additional data file
Genes (21): OVGP1 RASA3 CDON CITED2 PIGX GTF2H4 HS3ST3B1 TENT5B MT1X KLHL21 IFIT1B POLR2J3 RAB3GAP1 LMBRD2 FBLIM1 PDIA3 RRAGA GLRB SLC2A4 LRCH1 CASQ1

Column: bloodBLD2022015601-suppl1.xlsx-Sheet1-Unnamed_37; 10.1182-2022015601_bloodbld2022015601-suppl1.xlsx-Sheet1-Unnamed_37
Caption: Click here for additional data file
Genes (19): PSMA5 CD1A HS3ST3A1 SOX15 MT2A H1-2 PSIP1 KDF1 SPA17 INTS6 UBXN4 TMEM51 MYO16 HBS1L FAM25A C1QTNF3 P3H2 SLC35E2B GPM6A

Column: bloodBLD2022015601-suppl1.xlsx-Sheet1-Unnamed_38; 10.1182-2022015601_bloodbld2022015601-suppl1.xlsx-Sheet1-Unnamed_38
Caption: Click here for additional data file
Genes (21): LSG1 MT3 HEBP2 LIPK RAP1A SIAE INSL6 FAM76A UTS2 CKAP2 ITPKA GRIA2 RER1 ATP11A PEMT VAMP2 CD1B VPS13D R3HDM1 EGFLAM H1-3

Column: bloodBLD2022015601-suppl1.xlsx-Sheet1-Unnamed_39; 10.1182-2022015601_bloodbld2022015601-suppl1.xlsx-Sheet1-Unnamed_39
Caption: Click here for additional data file
Genes (22): MCF2L KDM4C ACOT7 SPDYE6 RER1 EPC2 H1-4 TRNP1 GUCY1A1 CCDC28A LIPN PHKB NADK2 CD1C NUFIP1 NBPF1 FBXW10 SORT1 PLAAT1 ROBO4 TNK1 IVD

Column: bloodBLD2022015601-suppl1.xlsx-Sheet1-Unnamed_40; 10.1182-2022015601_bloodbld2022015601-suppl1.xlsx-Sheet1-Unnamed_40
Caption: Click here for additional data file
Genes (20): ACOT7 CD164L2 ARL5A H1-5 MED4 CD1D POLR2C ATP13A3 CAMTA1 FOXRED1 TRIM16 UGT3A1 NUTM2A TNFSF13 BIVM GUCY1B1 NECAP2 MOXD1 KANK1 LTK

Column: bloodBLD2022015601-suppl1.xlsx-Sheet1-Unnamed_41; 10.1182-2022015601_bloodbld2022015601-suppl1.xlsx-Sheet1-Unnamed_41
Caption: Click here for additional data file
Genes (21): NUTM2D EFCAB10 SLC9D1 PDE7B PIGZ RAI1 GYPA PTPN18 SLC24A2 CAMTA1 PRDM10 H1-6 MAP1A MIIP CD1E DNAJC15 SALL1 SLC16A1 TNFSF12 ICMT CAPSL

Column: bloodBLD2022015601-suppl1.xlsx-Sheet1-Unnamed_42; 10.1182-2022015601_bloodbld2022015601-suppl1.xlsx-Sheet1-Unnamed_42
Caption: Click here for additional data file
Genes (20): CELA2A H2AC8 GYPB MMADHC MEIS2 UPK3BL1 CHD5 STXBP3 ARGLU1 DNAJC21 ICMT KCNAB3 CCL17 RANBP6 VTA1 DRC9 PKNOX2 GRAP CD247 VPS36

Column: bloodBLD2022015601-suppl1.xlsx-Sheet1-Unnamed_43; 10.1182-2022015601_bloodbld2022015601-suppl1.xlsx-Sheet1-Unnamed_43
Caption: Click here for additional data file
Genes (18): CD5L ATP13A4 TP53AIP1 GYPE H2AC7 NOC2L HECA TTC23L PRAMEF1 DCUN1D2 AK3 AURKB MFAP1 CHD5 SYCP1 CCL22 PHF11 AKAP10

Column: bloodBLD2022015601-suppl1.xlsx-Sheet1-Unnamed_44; 10.1182-2022015601_bloodbld2022015601-suppl1.xlsx-Sheet1-Unnamed_44
Caption: Click here for additional data file
Genes (20): CD48 KLLN ENOX1 EPN2 H2BC5 PRAMEF2 ROBO3 HMGB2 FYTTD1 TRPM1 ANKRD10 CX3CL1 ARHGEF4 IL20RA UGT3A2 NOC2L BNC2 OR4F3 NTN1 TAF13

Column: bloodBLD2022015601-suppl1.xlsx-Sheet1-Unnamed_45; 10.1182-2022015601_bloodbld2022015601-suppl1.xlsx-Sheet1-Unnamed_45
Caption: Click here for additional data file
Genes (18): RCBTB1 HPGD CHRNB2 NDN TSHB RAB20 FXR2 AHI1 RANBP3L H2BC3 SIRAL1 SIAH1 LRP1B OR4F3 HAUS6 ARHGEF16 MPRIP EFHD2

Column: bloodBLD2022015601-suppl1.xlsx-Sheet1-Unnamed_46; 10.1182-2022015601_bloodbld2022015601-suppl1.xlsx-Sheet1-Unnamed_46
Caption: Click here for additional data file
Genes (18): USP22 H1-1 CKS1B NAXD MPDU1 SLC6A2 PLEKHB2 SSU72 WNT2B SPDYE2B NUDT15 LRCH3 RICTOR CNTLN OCA2 MSANTD2 ARHGEF16 CPLANE2

Column: bloodBLD2022015601-suppl1.xlsx-Sheet1-Unnamed_47; 10.1182-2022015601_bloodbld2022015601-suppl1.xlsx-Sheet1-Unnamed_47
Caption: Click here for additional data file
Genes (19): ACAP1 ADGRG6 HFE WRAP73 CSDE1 SLC12A3 IL15 PCID2 CCDC15 AADAC PLCB2 SSU72 CEP19 RIF1 FOCAD CLK2 GPALPP1 TNFRSF13B AGMAT

Column: bloodBLD2022015601-suppl1.xlsx-Sheet1-Unnamed_48; 10.1182-2022015601_bloodbld2022015601-suppl1.xlsx-Sheet1-Unnamed_48
Caption: Click here for additional data file
Genes (19): CLEC10A DDI2 SLC16A4 SPATA6L ING2 THSD1 UPF3A COPA LMLN SDF4 PUS3 ADGRG1 HLA-DMA RAD51 DHRS7B ARFGEF3 WRAP73 ACAA1 WDR33

Column: bloodBLD2022015601-suppl1.xlsx-Sheet1-Unnamed_49; 10.1182-2022015601_bloodbld2022015601-suppl1.xlsx-Sheet1-Unnamed_49
Caption: Click here for additional data file
Genes (18): WSB1 POGLUT2 CDC37L1 TMEM44 RYR3 N4BP1 CRABP2 SMPD4 NHSL1 IRF2 ACP3 JAM3 GABARAP HLA-DMB MXRA8 CYSLTR2 SDF4 LRIG2

Column: bloodBLD2022015601-suppl1.xlsx-Sheet1-Unnamed_50; 10.1182-2022015601_bloodbld2022015601-suppl1.xlsx-Sheet1-Unnamed_50
Caption: Click here for additional data file
Genes (18): ACTL6A ABRACL CARS2 NUP93 SPRYD7 TSPAN2 PRPF40A KIAA2013 DENND4C MXRA8 HLA-DOA KIRREL3 HES2 ARHGEF15 TM4SF19 SCG5 CRP KLKB1

Column: bloodBLD2022015601-suppl1.xlsx-Sheet1-Unnamed_51; 10.1182-2022015601_bloodbld2022015601-suppl1.xlsx-Sheet1-Unnamed_51
Caption: Click here for additional data file
Genes (19): SLC12A1 SMAD1 IWS1 CTSK ZDHHC19 HES2 PBOV1 CFAP107 INTS11 ACVR2B RNASEH2B PLGRKT HLA-DOB HERPUD1 GRTP1 B9D1 RPUSD4 BCAS2 KDM6B

Column: bloodBLD2022015601-suppl1.xlsx-Sheet1-Unnamed_52; 10.1182-2022015601_bloodbld2022015601-suppl1.xlsx-Sheet1-Unnamed_52
Caption: Click here for additional data file
Genes (18): MGST2 TVP23B FYRD1 LRRC15 IRX5 CEPT1 ACY1 PERP INTS11 CTDNEP1 DHRS12 C1orf159 SNRPN LIMS2 ZNG1A HLA-DPA1 CTSS TMTC4

Column: bloodBLD2022015601-suppl1.xlsx-Sheet1-Unnamed_53; 10.1182-2022015601_bloodbld2022015601-suppl1.xlsx-Sheet1-Unnamed_53
Caption: Click here for additional data file
Genes (19): RUBCNL ABHD13 HLA-DPB1 MYO15A DNAJA2 ALDH8A1 AURKAIP1 DPT FHAD1 PIK3R5 MBD5 C1orf159 ADCY5 RIC1 LAMTOR5 FAM43A NR3C2 SORD GLB1L2

Column: bloodBLD2022015601-suppl1.xlsx-Sheet1-Unnamed_54; 10.1182-2022015601_bloodbld2022015601-suppl1.xlsx-Sheet1-Unnamed_54
Caption: Click here for additional data file
Genes (18): AURKAIP1 ELP5 TMEM207 TRPV2 LRRC38 ECM1 SPINT1 ARHGAP15 ZIC5 KATNB1 ADPRH AP4B1 CDADC1 MRPL20 ESAM OR2A4 MTNR1A DMRT3

Column: bloodBLD2022015601-suppl1.xlsx-Sheet1-Unnamed_55; 10.1182-2022015601_bloodbld2022015601-suppl1.xlsx-Sheet1-Unnamed_55
Caption: Click here for additional data file
Genes (19): SRP14 PHTF1 HLA-DQA1 ERMP1 CFC1 MRPL20 AADACL3 TAAR8 CAB39L SENP3 RASD1 ZNF267 NDUFC1 EFNA1 MB21D2 GGACT AGTR1 VPS26B ATAD3A

Column: bloodBLD2022015601-suppl1.xlsx-Sheet1-Unnamed_56; 10.1182-2022015601_bloodbld2022015601-suppl1.xlsx-Sheet1-Unnamed_56
Caption: Click here for additional data file
Genes (18): NUDT21 RPRM NEK1 AHCYL1 CCDC70 L3MBTL3 ALKBH5 GLB1L3 THBS1 PANK4 ATAD3A XXYLT1 EFNA3 AHSG TEX30 HLA-DQA2 ARHGEF19 DOCK8

Column: bloodBLD2022015601-suppl1.xlsx-Sheet1-Unnamed_57; 10.1182-2022015601_bloodbld2022015601-suppl1.xlsx-Sheet1-Unnamed_57
Caption: Click here for additional data file
Genes (18): SRARP ALAS1 UGGT1 CCDC50 REPS1 EFNA4 NPY1R HLA-DQB1 COG3 TIRAP CNOT1 PANK4 RANGRF DNAJC11 ADPRHL1 TTC19 TJP1 DDX20

Column: bloodBLD2022015601-suppl1.xlsx-Sheet1-Unnamed_58; 10.1182-2022015601_bloodbld2022015601-suppl1.xlsx-Sheet1-Unnamed_58
Caption: Click here for additional data file
Genes (18): NPY2R TPD52L3 HLA-DQB2 TEX29 PYDC2 TYRO3 WDR47 MED9 ZNF423 YBX2 PANX3 ARHGAP18 ENSA SETDB2 ALCAM SAP130 DNAJC11 AJAP1

Column: bloodBLD2022015601-suppl1.xlsx-Sheet1-Unnamed_59; 10.1182-2022015601_bloodbld2022015601-suppl1.xlsx-Sheet1-Unnamed_59
Caption: Click here for additional data file
Genes (16): SLC25A34 BORCS6 TMEM45B ETV3 AMT IL33 UBE3A SLC47A1 QTMAN NPY5R RPGRIP1L CLCC1 MTFR2 EBPL HLA-DRA AJAP1

Column: bloodBLD2022015601-suppl1.xlsx-Sheet1-Unnamed_60; 10.1182-2022015601_bloodbld2022015601-suppl1.xlsx-Sheet1-Unnamed_60
Caption: Click here for additional data file
Genes (17): PATE1 RNF168 MKRN3 APEH EPSTI1 HLA-DRB1 MZT2B F5 SPACA7 PLEKHG5 PTPN22 GATB TMEM200A NT5M DMAC1 ARL2BP WRAP53

Column: bloodBLD2022015601-suppl1.xlsx-Sheet1-Unnamed_61; 10.1182-2022015601_bloodbld2022015601-suppl1.xlsx-Sheet1-Unnamed_61
Caption: Click here for additional data file
Genes (19): PLRG1 APOD SLC30A4 CHIA ADAMTSL1 CLYBL IL22RA2 LRRC47 FCER1A SLC51A PLSCR3 MAP3K19 ARL11 HLA-DRB5 ADAMTS15 PLEKHG5 AADACL4 ZNF286A ORC6

Column: bloodBLD2022015601-suppl1.xlsx-Sheet1-Unnamed_62; 10.1182-2022015601_bloodbld2022015601-suppl1.xlsx-Sheet1-Unnamed_62
Caption: Click here for additional data file
Genes (16): TP53TG3 METTL21C FCER1G WDFY2 UHRF2 GPSM2 POU4F2 HES4 THSD7B LRRC47 ZNF287 NLGN2 SLC18B1 ARF4 FBXO45 PRAMEF5

Column: bloodBLD2022015601-suppl1.xlsx-Sheet1-Unnamed_63; 10.1182-2022015601_bloodbld2022015601-suppl1.xlsx-Sheet1-Unnamed_63
Caption: Click here for additional data file
Genes (16): PPID SLC25A24 ZNF624 ATP1B3 HYLS1 FCGR2A NALCN ZBTB4 HES4 TAAR9 TMEM163 MUC20 EIF3J HNRNPCL1 HLA-E PRDM16

Column: bloodBLD2022015601-suppl1.xlsx-Sheet1-Unnamed_64; 10.1182-2022015601_bloodbld2022015601-suppl1.xlsx-Sheet1-Unnamed_64
Caption: Click here for additional data file
Genes (20): TOX3 VWA1 TRIM33 PRDM16 ABCA4 ATP2B2 DAOA TEKT3 PRAMEF9 TMEM218 TTC39B HLA-F TAAR1 SENP5 FCGR2B JMJD7-PLA2G4B ABCE1 AMMECR1L PRR20A TRAPPC1

Column: bloodBLD2022015601-suppl1.xlsx-Sheet1-Unnamed_65; 10.1182-2022015601_bloodbld2022015601-suppl1.xlsx-Sheet1-Unnamed_65
Caption: Click here for additional data file
Genes (17): SNAP23 ZRANB3 CFAP263 NADK HLA-G ATP6V1A ABL2 SAXO1 SLC37A2 GID4 VWA1 FCGR3A ALOXE3 LACC1 RSBN1 RPS3A PRAMEF10

Column: bloodBLD2022015601-suppl1.xlsx-Sheet1-Unnamed_66; 10.1182-2022015601_bloodbld2022015601-suppl1.xlsx-Sheet1-Unnamed_66
Caption: Click here for additional data file
Genes (17): SPATA19 FAM131C NADK RAB6C ACADM PHF23 HERC2 DYNLT2B CFAP20 ATR HFE FREM1 MSMO1 ST7L SAMD3 FCGR3B MMEL1

Column: bloodBLD2022015601-suppl1.xlsx-Sheet1-Unnamed_67; 10.1182-2022015601_bloodbld2022015601-suppl1.xlsx-Sheet1-Unnamed_67
Caption: Click here for additional data file
Genes (17): SFRP2 HNRNPA1L2 SPATA21 HEPACAM SMCO1 FDPS CTC1 ACTA1 DRC3 MMEL1 PRPF38B BRD10 BRD7 VMA22 OR4F5 BCHE SNURF

Column: bloodBLD2022015601-suppl1.xlsx-Sheet1-Unnamed_68; 10.1182-2022015601_bloodbld2022015601-suppl1.xlsx-Sheet1-Unnamed_68
Caption: Click here for additional data file
Genes (14): SLC28A2 ACTN2 OR4F5 KCNV2 SLC22A15 NDEL1 SLC2A12 BCL6 PLLP FLG TMEM82 NOL9 TDO2 SFT2D3

Column: bloodBLD2022015601-suppl1.xlsx-Sheet1-Unnamed_69; 10.1182-2022015601_bloodbld2022015601-suppl1.xlsx-Sheet1-Unnamed_69
Caption: Click here for additional data file
Genes (16): BDH1 TGM5 TLL1 LRIF1 ADAR TMEM107 CCDC122 UTS2B GLIS3 NOL9 PRAMEF12 HSPA1A ATPAF2 CHAMP1 FMO1 CCDC74A

Column: bloodBLD2022015601-suppl1.xlsx-Sheet1-Unnamed_70; 10.1182-2022015601_bloodbld2022015601-suppl1.xlsx-Sheet1-Unnamed_70
Caption: Click here for additional data file
Genes (18): SPECC1 FOXL2 MORN1 LPCAT2 ERICH6B TLR2 CCDC171 CCDC74B OLIG3 TMEM255B HSPA1B PPIP5K1 PRAMEF20 TPRG1 CTTNBP2NL FMO2 NAA38 ADORA1

Column: bloodBLD2022015601-suppl1.xlsx-Sheet1-Unnamed_71; 10.1182-2022015601_bloodbld2022015601-suppl1.xlsx-Sheet1-Unnamed_71
Caption: Click here for additional data file
Genes (17): FMO3 CBY2 HEATR3 NEURL4 IMP4 PRAMEF8 LURAP1L OR8A1 TXLNB CPTP AQR BTD HSPA1L ADORA3 INKA2 MORN1 TLR3

Column: bloodBLD2022015601-suppl1.xlsx-Sheet1-Unnamed_72; 10.1182-2022015601_bloodbld2022015601-suppl1.xlsx-Sheet1-Unnamed_72
Caption: Click here for additional data file
Genes (17): DLEU7 ARHGAP11A PATE2 HES7 TMEM244 PARP1 ZDHHC21 KIFC1 FMO4 PRAMEF18 CPTP TUBA3E TAS1R1 TMEM167B OSTN SLC38A7 UCP1

Column: bloodBLD2022015601-suppl1.xlsx-Sheet1-Unnamed_73; 10.1182-2022015601_bloodbld2022015601-suppl1.xlsx-Sheet1-Unnamed_73
Caption: Click here for additional data file
Genes (18): ACER2 CACNA1D LCMT2 LRTM3 OR4F16 FAM124A OGFOD1 PATE4 VEGFC TUBA3D TAS1R1 OLFML3 ACKR1 LTA PRAMEF17 ADSS2 ATP13A5 TMEM88

Column: bloodBLD2022015601-suppl1.xlsx-Sheet1-Unnamed_74; 10.1182-2022015601_bloodbld2022015601-suppl1.xlsx-Sheet1-Unnamed_74
Caption: Click here for additional data file
Genes (16): TAAR6 PRAMEF4 AMIGO1 GBA1 SLC25A20 AGL GLRA3 OR4F16 ZSWIM7 SAT2 LTB DOK4 SLC12A6 CCNL2 WDR53 FMNL2

Column: bloodBLD2022015601-suppl1.xlsx-Sheet1-Unnamed_75; 10.1182-2022015601_bloodbld2022015601-suppl1.xlsx-Sheet1-Unnamed_75
Caption: Click here for additional data file
Genes (15): PRAMEF13 MICB RASGRP1 ESPN AGT CNTROB VPS35 CAMP SLC35D3 MIEF2 ELAPOR1 CCNL2 SMARCA5 SNX19 LYPD1

Column: bloodBLD2022015601-suppl1.xlsx-Sheet1-Unnamed_76; 10.1182-2022015601_bloodbld2022015601-suppl1.xlsx-Sheet1-Unnamed_76
Caption: Click here for additional data file
Genes (16): ACMSD COQ9 ECT2L MOG HDGF SORBS2 CASR AK2 NALF1 TAS1R3 SLC5A10 ESPN RBM15 SERF2 NRROS SLC25A30

Column: bloodBLD2022015601-suppl1.xlsx-Sheet1-Unnamed_77; 10.1182-2022015601_bloodbld2022015601-suppl1.xlsx-Sheet1-Unnamed_77
Caption: Click here for additional data file
Genes (16): CAV3 CYB5D1 AK4 GPR176 PLPP6 HEPN1 TAS1R3 ATAD3B HSPA6 MSH5 SIAH3 FAM168B PRAMEF11 CIAPIN1 DCLRE1B SAP30

Column: bloodBLD2022015601-suppl1.xlsx-Sheet1-Unnamed_78; 10.1182-2022015601_bloodbld2022015601-suppl1.xlsx-Sheet1-Unnamed_78
Caption: Click here for additional data file
Genes (13): WDR77 ZNF319 ALDH9A1 ATAD3B SMCR8 INPP4B LYPD6 KRABD2 KCNRG CBLB PLEKHN1 PRAMEF6 NEU1

Column: bloodBLD2022015601-suppl1.xlsx-Sheet1-Unnamed_79; 10.1182-2022015601_bloodbld2022015601-suppl1.xlsx-Sheet1-Unnamed_79
Caption: Click here for additional data file
Genes (13): NOD2 IFI16 NFKBIL1 EPS8L3 PERM1 CCK PATE3 OIP5 TMEM272 PLEKHN1 BACC1 LYPD6B ALPL

Column: bloodBLD2022015601-suppl1.xlsx-Sheet1-Unnamed_80; 10.1182-2022015601_bloodbld2022015601-suppl1.xlsx-Sheet1-Unnamed_80
Caption: Click here for additional data file
Genes (14): ALX3 BAHD1 DENND2D DNAH2 LRAT NEK5 TOM1L2 CD80 PERM1 TENT4B GMNC CFAP74 UQCRHL NOTCH4

Column: bloodBLD2022015601-suppl1.xlsx-Sheet1-Unnamed_81; 10.1182-2022015601_bloodbld2022015601-suppl1.xlsx-Sheet1-Unnamed_81
Caption: Click here for additional data file
Genes (13): SLC47A2 PBX2 CD86 PRAMEF7 SIKE1 AMPD1 THAP3 HAND2 CFAP74 AKTIP BIVM-ERCC5 CCDC42 FAN1

Column: bloodBLD2022015601-suppl1.xlsx-Sheet1-Unnamed_82; 10.1182-2022015601_bloodbld2022015601-suppl1.xlsx-Sheet1-Unnamed_82
Caption: Click here for additional data file
Genes (15): VANGL1 PRAMEF19 KCTD4 AMPD2 CDRT15 GINS3 CTAGE9 MAPKBP1 PIK3R6 RAPGEF2 PHF1 THAP3 RAB6D ENTPD3 WASHC1

Column: bloodBLD2022015601-suppl1.xlsx-Sheet1-Unnamed_83; 10.1182-2022015601_bloodbld2022015601-suppl1.xlsx-Sheet1-Unnamed_83
Caption: Click here for additional data file
Genes (13): GOLGA8A NDRG4 AMY1A MFAP3L PRAMEF20 CD47 ILF2 SERP2 POU5F1 GPR61 ODF4 ARL6IP6 ACAP3

Column: bloodBLD2022015601-suppl1.xlsx-Sheet1-Unnamed_84; 10.1182-2022015601_bloodbld2022015601-suppl1.xlsx-Sheet1-Unnamed_84
Caption: Click here for additional data file
Genes (12): PROK1 KCTD11 RTF1 AMY1B UBE2J2 ANAPC10 ACAP3 INSRR PPP1R10 CDC25A FTO AMER3

Column: bloodBLD2022015601-suppl1.xlsx-Sheet1-Unnamed_85; 10.1182-2022015601_bloodbld2022015601-suppl1.xlsx-Sheet1-Unnamed_85
Caption: Click here for additional data file
Genes (12): CYFIP1 PSMB8 PUSL1 UBE2J2 AMY1C IRX6 PRAMEF22 PGRMC2 PSRC1 MFSD6L IVL CISH

Column: bloodBLD2022015601-suppl1.xlsx-Sheet1-Unnamed_86; 10.1182-2022015601_bloodbld2022015601-suppl1.xlsx-Sheet1-Unnamed_86
Caption: Click here for additional data file
Genes (15): AP2M1 PSMB9 STRIP1 SPOPL PUSL1 B3GALT6 SLC16A11 MGA IRX3 ALG11 CENPV PRAMEF15 AMY2A KCNJ9 MAB21L2

Column: bloodBLD2022015601-suppl1.xlsx-Sheet1-Unnamed_87; 10.1182-2022015601_bloodbld2022015601-suppl1.xlsx-Sheet1-Unnamed_87
Caption: Click here for additional data file
Genes (13): TPRG1L KCNJ10 SLC16A13 HENMT1 USB1 CLCN2 PLK4 AMY2B FLCN B3GALT6 VPS39 CYP27C1 RGL2

Column: bloodBLD2022015601-suppl1.xlsx-Sheet1-Unnamed_88; 10.1182-2022015601_bloodbld2022015601-suppl1.xlsx-Sheet1-Unnamed_88
Caption: Click here for additional data file
Genes (14): TRIM27 SPEM2 APCS KCNN3 SHCBP1 CCR1 NCKAP5 TPRG1L ENTREP2 PRXL2B ADAM29 MAB21L3 PLD6 SERPINE3

Column: bloodBLD2022015601-suppl1.xlsx-Sheet1-Unnamed_89; 10.1182-2022015601_bloodbld2022015601-suppl1.xlsx-Sheet1-Unnamed_89
Caption: Click here for additional data file
Genes (12): TMEM256 LMNA RING1 CCR3 APOA2 GPR148 CCNDBP1 ACTRT2 SETD6 ATXN7L2 PRXL2B LSM6

Column: bloodBLD2022015601-suppl1.xlsx-Sheet1-Unnamed_90; 10.1182-2022015601_bloodbld2022015601-suppl1.xlsx-Sheet1-Unnamed_90
Caption: Click here for additional data file
Genes (15): CCR4 PRR20B PRAMEF14 RBM43 MIB2 CFAP276 BRD2 ACTRT2 ANXA10 TBC1D28 PSME3IP1 BCL6B LMX1A FASLG NPAP1

Column: bloodBLD2022015601-suppl1.xlsx-Sheet1-Unnamed_91; 10.1182-2022015601_bloodbld2022015601-suppl1.xlsx-Sheet1-Unnamed_91
Caption: Click here for additional data file
Genes (11): CHD9 DRAM2 RNF5 ARF1 CDRT15L2 HYPK MIB2 KLHL2 CCR5 SAMD11 PRR20C

Column: bloodBLD2022015601-suppl1.xlsx-Sheet1-Unnamed_92; 10.1182-2022015601_bloodbld2022015601-suppl1.xlsx-Sheet1-Unnamed_92
Caption: Click here for additional data file
Genes (11): SAMD11 NATD1 CCR8 LY9 PRR20D RPS18 SCRG1 RHOC ITFG1 TMEM87A CIMAP3

Column: bloodBLD2022015601-suppl1.xlsx-Sheet1-Unnamed_93; 10.1182-2022015601_bloodbld2022015601-suppl1.xlsx-Sheet1-Unnamed_93
Caption: Click here for additional data file
Genes (11): C1orf162 PHF13 CDRT4 TMEM102 NETO2 PRR20E RPAP1 RXRB ARNT MCL1 HSPA4L

Column: bloodBLD2022015601-suppl1.xlsx-Sheet1-Unnamed_94; 10.1182-2022015601_bloodbld2022015601-suppl1.xlsx-Sheet1-Unnamed_94
Caption: Click here for additional data file
Genes (10): TMEM95 COL7A1 PHF13 DUX4 SYT6 SMCP CCDC27 LONP2 VPS52 ASTN1

Column: bloodBLD2022015601-suppl1.xlsx-Sheet1-Unnamed_95; 10.1182-2022015601_bloodbld2022015601-suppl1.xlsx-Sheet1-Unnamed_95
Caption: Click here for additional data file
Genes (11): BLOC1S6 SPEM1 MEF2D NBPF4 SKIC2 CALML6 NLRC5 COL8A1 CCDC27 SERPINC1 PALLD

Column: bloodBLD2022015601-suppl1.xlsx-Sheet1-Unnamed_96; 10.1182-2022015601_bloodbld2022015601-suppl1.xlsx-Sheet1-Unnamed_96
Caption: Click here for additional data file
Genes (10): GREM1 MGST3 CP TBC1D9 CALML6 ATF3 FAAP20 SPDYE4 DRC7 SLC17A1
